Paper: PMC13550587
Gene lists read by software from the paper's tables and supplementary files (Rummagene). Names were converted to human gene symbols, whatever the organism studied; row order is not kept.

Column: v1.xml-Table_1-Gene; v1.xml-Table_2-Gene; 41431_2026_2077_MOESM2_ESM.xlsx-Suppl_Table_2-Unnamed_16; 41431_2026_2077_MOESM2_ESM.xlsx-Suppl_Table_2-Unnamed_35
Genes (6): CDH1, BRCA1, PTEN, TP53, BRCA2, ATM
